Paper: PMC10715063
Gene lists read by software from the paper's tables and supplementary files (Rummagene). Names were converted to human gene symbols, whatever the organism studied; row order is not kept.

Column: spectrum.02645-23-s0001.docx-0-TABLE_S1_Candidate_RNAs_identified_using_upstream_regulator_analysis
Caption: spectrum.02645-23-s0002.docxSupplemental methods  Click here for additional data file
Genes (44): CNOT7, TNFSF10, DNASE2, JAK1, NR3C1, STAT3, CSF1, USP22, EIF2AK2, SPI1, CEBPE, IL1B, DUSP11, PRL, PARP9, TLR3, FOXM1, TRIM24, ZBTB10, PML, ERN1, MAPK14, SELP, IL10RA, IFNAR1, MYD88, IRGM, CKAP2L, STAT6, TNFSF9, OSM, IRF1, EGF, TGM2, IFNB1, CEBPB, IRF7, IFNG, NFKBIA, SELPLG, CEBPA, STAT2, TGFB1, STAT1
